Paper: PMC5896562 (part 13 of 67)
Gene lists read by software from the paper's tables and supplementary files (Rummagene). Names were converted to human gene symbols, whatever the organism studied; row order is not kept.

Column: NIHMS882515-supplement-Supp_Table_4.xlsx-GSEA_Genesets_Analyzed-HAX1
Caption: to annotate differentially enriched biological pathways (Fig. 2b, c, Extended Data Fig. 4, and **Supplementary Table 4a–f**)
Genes (2033): AAMDC, AARS2, ABAT, ABCA3, ABCB6, ABCC1, ABCC4, ABCD1, ABCD3, ABCE1, ABCF2, ABHD14B, ABHD2, ABI1, ABI2, ABR, ACAA1, ACACB, ACADM, ACADSB, ACD, ACKR3, ACLY, ACOT13, ACOT2, ACOT9, ACOX1, ACP1, ACP2, ACSL1, ACTG2, ACTN1, ACTR3, ADAM19, ADAM23, ADAMTS12, ADAMTS13, ADAMTS3, ADCY2, ADCY6, ADD3, ADGRV1, ADM5, ADPGK, ADRA2B, ADRB2, ADSS1, AEBP1, AFAP1, AFAP1L2, AFF1, AGL, AGPS, AGRN, AHCY, AHNAK2, AHR, AIF1L, AIMP1, AK4, AKAP1, AKAP9, AKR7A2, AKT1, AKT1S1, AKT2, AKT3, AKTIP, ALAD, ALAS1, ALCAM, ALDH18A1, ALDH2, ALDH3A2, ALDH5A1, ALDOA, ALG6, AMD1, AMFR, ANAPC5, ANK3, ANKH, ANKLE2, ANKRD28, ANKRD9, ANLN, ANP32E, ANXA1, ANXA11, ANXA2, ANXA2R, ANXA5, AP3D1, APBB1, APC, APEX1, APH1A, API5, APLP2, APOC1, APOC2, APOD, APOE, APOL2, AQP6, AR, ARAF, ARCN1, ARF3, ARF4, ARF6, ARFGAP3, ARFIP1, ARHGAP18, ARHGAP4, ARHGAP5, ARHGDIA, ARHGDIB, ARHGEF10, ARHGEF11, ARHGEF18, ARHGEF26, ARHGEF39, ARHGEF7, ARID3B, ARID5B, ARIH1, ARL10, ARL3, ARLN, ARMCX6, ARNT2, ARPC1A, ARPC5L, ARSA, ASAH1, ASAP2, ASB6, ASF1B, ASH1L, ASNS, ASPH, ASS1, ASTN2, ATAD2B, ATF1, ATF3, ATF5, ATF6B, ATG3, ATG9B, ATIC, ATM, ATP1A1, ATP2A3, ATP2B4, ATP2C1, ATP5F1A, ATP5F1D, ATP5F1E, ATP5IF1, ATP6V0C, ATP6V0E1, ATP6V0E2, ATP6V1A, ATP6V1F, ATP6V1G1, ATP6V1H, ATP7A, ATR, ATRAID, ATRN, ATRNL1, ATXN1, AURKB, AUTS2, B2M, B3GAT1, B4GALT2, BACH1, BAMBI, BBS12, BCAN, BCAP29, BCAS4, BCAT1, BCL10, BCL2, BCL2L1, BCL2L11, BCL2L2, BCL6, BCOR, BDH2, BEND7, BID, BIRC2, BIRC3, BIRC5, BLM, BLMH, BMAL2, BMI1, BMP1, BMP2, BMP6, BMP8A, BMP8B, BNIP2, BNIP3L, BOP1, BPTF, BRCA1, BRF2, BRIP1, BTF3, BTG1, BTG3, BTN2A2, BTRC, BUB1, BUB1B, BZW1, BZW2, C19orf53, C1QTNF1, C1R, C2orf68, C3orf52, C5, C6orf141, CA12, CA14, CA5B, CABIN1, CAD, CADM1, CADM4, CADPS2, CALM3, CALU, CAMKMT, CANX, CAPN1, CAPNS1, CAPRIN2, CAPZB, CARD10, CARM1, CASK, CASP2, CASP4, CASP7, CASP8, CASP9, CAV2, CBL, CBX1, CBX5, CC2D2A, CCDC150, CCDC163, CCDC22, CCDC85C, CCM2, CCN2, CCNA2, CCNB1, CCNB2, CCND1, CCND3, CCNE1, CCNE2, CCNF, CCNH, CCNI, CCNO, CCNT2, CCT2, CCT3, CCT5, CCT6A, CCT8, CD22, CD55, CD63, CD68, CD74, CD81, CD9, CDAN1, CDC123, CDC20, CDC23, CDC25A, CDC25C, CDC27, CDC37, CDC40, CDC42EP3, CDC42EP5, CDC45, CDC6, CDCA3, CDCA5, CDCA7, CDCA7L, CDH1, CDH2, CDIP1, CDIPT, CDK1, CDK10, CDK2, CDK2AP1, CDK5R1, CDKN1A, CDKN1C, CDKN2C, CDV3, CEBPD, CEBPG, CEBPZ, CELF1, CENPA, CENPF, CENPI, CENPQ, CEP57, CEP70, CEP97, CERS6, CES2, CFAP410, CFLAR, CGN, CHAF1A, CHD1, CHD4, CHEK1, CHEK2, CHFR, CHPT1, CHRDL1, CHRM1, CHST2, CHUK, CIB2, CILK1, CIRSR, CISD1, CISH, CKAP4, CKB, CKS1B, CLASP1, CLASRP, CLDN15, CLK2, CLMN, CLOCK, CLTB, CMBL, CMC4, CMTM3, CMTM6, CNOT4, CNTRL, CNTROB, COBL, COL11A1, COL12A1, COL15A1, COL18A1, COL27A1, COL3A1, COL4A5, COL4A6, COL6A1, COL9A3, COPZ1, COQ3, CORO1C, COTL1, COX5B, CPE, CPEB3, CPM, CPNE1, CPNE3, CPOX, CPSF1, CPT1A, CPT1B, CRAT, CREB3L4, CREB5, CREBZF, CREG1, CREM, CRY2, CRYL1, CRYM, CS, CSF1, CSK, CSNK2B, CSPG5, CSRP1, CTAG2, CTBP1, CTDNEP1, CTDP1, CTNNB1, CTNS, CTPS2, CTSB, CTSC, CTSD, CTSH, CTSV, CTTN, CUEDC1, CUL1, CUL5, CUX1, CX3CL1, CXADR, CXCR4, CXXC5, CYB561D2, CYB5A, CYB5R5, CYCS, CYP1B1, CYP26B1, CYREN, CYRIA, CYRIB, CYTH2, DAAM1, DAAM2, DAP3, DAXX, DBP, DCC, DCLRE1C, DCTN2, DDIT3, DDR1, DDR2, DDX17, DDX19B, DDX21, DDX51, DEDD, DEF8, DENND2B, DENND4A, DEPDC5, DERL1, DGAT1, DGKB, DGKQ, DHPS, DHRS2, DHX38, DIABLO, DIAPH3, DIPK1A, DKC1, DLD, DLG3, DMD, DNA2, DNAAF10, DNAJA3, DNAJB1, DNAJB6, DNAJC1, DNAJC22, DNER, DNM1L, DNM2, DOCK1, DOCK8, DOHH, DOP1A, DOT1L, DPH5, DPM2, DPY30, DPYSL3, DRAP1, DRC4, DSC2, DTX3, DTYMK, DUSP1, DUSP10, DUSP11, DUSP16, DUSP2, DUSP3, DUSP6, DUSP7, DVL1, DVL2, DVL3, DYNC1H1, DYNC1I2, DYNLL1, DYRK2, E2F1, E2F3, E2F8, EBP, ECM1, EDA, EDEM1, EEIG2, EFHC1, EFS, EGLN1, EGLN3, EGR1, EIF2AK2, EIF2AK3, EIF2AK4, EIF2B1, EIF2B3, EIF2S3, EIF3A, EIF3C, EIF3D, EIF3E, EIF3H, EIF4A2, EIF4A3, EIF4G3, ELAVL1, ELF1, ELK3, ELK4, ELL, ELL2, ELOVL2, ELOVL4, ELOVL7, EML2, ENO3, ENPP2, ENPP5, ENTPD4, ENY2, EP300, EPB41, EPB41L1, EPB41L2, EPB41L4B, EPHB4, EPHX2, EPM2A, EPOR, ERBB2, ERBIN, ERCC4, ERN1, ERO1A, ERP44, ERRFI1, ESYT2, ETFBKMT, ETS1, ETS2, ETV3, EVC, EVL, EXOC5, EXOSC6, EXOSC7, EXT2, EXTL2, EZH2, EZR, FA2H, FABP5, FABP7, FADS1, FAM135A, FAM227B, FAM234B, FANCI, FARP1, FARP2, FBN2, FBXO16, FBXO3, FBXO42, FBXO9, FBXW2, FCGRT, FCRLA, FCRLB, FDFT1, FEN1, FEZ1, FGD4, FGF11, FGF2, FGF7, FGFR1, FGL2, FH, FHL2, FHOD3, FIS1, FKBP11, FKBP2, FKBP5, FKBP8, FKBP9, FKBPL, FLII, FLNA, FLOT1, FLRT3, FMO4, FN3KRP, FNDC3B, FOLH1, FOS, FOSB, FOSL1, FOXD1, FOXN3, FOXO3, FOXO4, FOXP2, FRY, FRZB, FSCN1, FST, FSTL1, FTH1, FTO, FUS, FUT4, FUT8, FXN, FYN, FYRD1, FZD7, FZD8, G6PD, GABARAPL1, GABBR1, GABRA5, GADD45A, GALE, GALK1, GALNT1, GALNT4, GALNT6, GAN, GAPDH, GAS6, GAS7, GCAT, GCDH, GCLC, GCN1, GDF1, GDNF, GEM, GEMIN2, GFPT2, GFUS, GINS1, GJB1, GLMN, GLS, GLUD1, GLUL, GMPS, GNA12, GNA13, GNAI1, GNAO1, GNG10, GNG11, GNG2, GNG4, GNG5, GNL3, GNS, GOLGA1, GOLIM4, GOLM1, GOLPH3, GOLPH3L, GOLT1B, GPAA1, GPAT4, GPD1, GPD1L, GPI, GPM6B, GPR162, GPR17, GPR176, GPR63, GPSM1, GRAMD1A, GRB14, GRB2, GRHPR, GRID2, GRIK2, GRIN2B, GRINA, GRK5, GSAP, GSK3B, GSTA4, GSTK1, GSTM2, GSTM3, GSTO1, GSTP1, GSTZ1, GTF2A2, GTF2F2, GTF2H4, GTF3C2, GTPBP1, GYG2, H1-2, H2AC4, H2AC6, H2AX, H2AZ1, H2AZ2, H2BC13, H3C10, H3C12, H3C3, H4C11, H4C13, H4C2, H4C3, H6PD, HACD3, HACL1, HADH, HADHA, HADHB, HBP1, HCLS1, HDAC2, HDAC3, HDAC4, HDAC5, HDAC8, HDAC9, HDGF, HEATR1, HERC1, HES1, HEXA, HEXIM1, HEXIM2, HEY1, HIF1A, HIGD1A, HIPK2, HK2, HLA-DPA1, HLA-DPB1, HLA-E, HMBS, HMCES, HMGA1, HMGB1, HMGCS1, HMMR, HNMT, HNRNPA2B1, HNRNPA3, HNRNPAB, HNRNPDL, HNRNPF, HNRNPH1, HNRNPK, HNRNPR, HNRNPU, HOMER1, HOMER2, HOMER3, HOXA11, HOXD11, HOXD8, HPRT1, HPS1, HRAS, HS2ST1, HSD17B4, HSD17B7, HSDL2, HSP90AA1, HSP90B1, HSPA1A, HSPA1B, HSPA4, HSPA6, HSPA8, HSPB1, HSPG2, HSPH1, HUS1, HUWE1, HYAL2, ICA1L, ICAM1, ID1, ID2, IDH1, IDH2, IFI16, IFI30, IFI35, IFI6, IFIT1, IFIT2, IFITM1, IFITM2, IFNAR2, IFRD1, IGF1R, IGF2BP2, IGF2BP3, IGF2R, IGFBP2, IGFBP7, IKBKB, IKBKG, IL4R, IL6R, IL7R, ILRUN, IMPACT, INPP5B, INSIG1, INSR, IP6K2, IRAK1BP1, IRAK4, IREB2, IRF1, IRF3, IRF7, IRS1, IRS2, ISG20, ITGA1, ITGA5, ITGA6, ITGA7, ITGB1, ITGB3BP, ITGB5, ITGB6, ITGBL1, ITPR2, ITPR3, ITSN2, JADE1, JAG1, JMJD6, JUN, JUND, KALRN, KANK1, KAT2A, KATNB1, KAZN, KCNH2, KCNIP2, KCNJ10, KCNJ14, KCNJ8, KCNK1, KCNN4, KCNQ5, KDM1A, KDM5B, KDM6A, KHSRP, KIDINS220, KIF11, KIF14, KIF21B, KIF23, KIF2C, KIF3C, KIF4A, KIF6, KIFC1, KIN, KIZ, KLC1, KLF11, KLF3, KLF4, KLF5, KLF6, KLHL14, KLHL2, KLHL21, KLRG1, KMT2E, KMT5C, KPNA2, KPNA3, KPNA5, KPNB1, KRAS, KRCC1, KRR1, KRT18, KTN1, L2HGDH, LAMA1, LAMA2, LAMA3, LAMA4, LAMB1, LAMB2, LAMC1, LAMP1, LAPTM5, LARP6, LASP1, LAYN, LCOR, LDB1, LDHA, LDLR, LEF1, LENG8, LGALS1, LGALS3, LGALS3BP, LGR5, LIF, LIME1, LIMS1, LIN37, LIN52, LMAN1, LNPEP, LOC728392, LPAR2, LPCAT1, LPCAT2, LPCAT3, LPIN1, LPIN2, LPP, LRP1, LRP10, LRP4, LRP5, LRPAP1, LRPPRC, LRWD1, LSM4, LSM5, LTN1, LUM, LYPD3, MACF1, MAD2L1, MAF, MAFF, MAFK, MAGEA6, MAGT1, MAML2, MAMLD1, MAOA, MAP1LC3B, MAP2K1, MAP2K2, MAP2K3, MAP2K4, MAP2K6, MAP2K7, MAP3K10, MAP3K11, MAP3K12, MAP3K13, MAP3K14, MAP3K2, MAP3K5, MAP3K8, MAP4, MAP4K1, MAP4K2, MAPK1, MAPK10, MAPK11, MAPK12, MAPK6, MAPK8, MAPK8IP1, MAPK8IP3, MAPK9, MAPKAPK2, MAPRE1, MAPT, MARK2, MAT2A, MATN4, MBD6, MBNL2, MC1R, MCAM, MCCC2, MCM2, MCM3, MCM4, MCM5, MCM6, MCM7, MCTS1, MDFI, MDK, MDM2, MDM4, MDN1, MEAF6, MED1, MED11, MED12, MED17, MED20, MED22, MEF2D, MEGF10, MEGF9, MEIS1, MEIS2, MELK, MEX3B, MEX3C, MFF, MGAT4A, MGP, MINDY3, MIPOL1, MITF, MKI67, MKNK2, MLF1, MLLT11, MLLT3, MLST8, MMP16, MMP2, MNAT1, MOAP1, MON2, MORN1, MOSPD3, MPST, MRPL12, MRPL23, MRPL33, MRPL9, MRPS10, MRPS18A, MRPS18B, MRPS28, MRPS30, MRPS6, MSANTD3, MSN, MSX1, MT1M, MT1X, MT2A, MTF1, MTF2, MTHFD2, MTIF3, MTMR4, MTMR7, MTOR, MTR, MTRF1, MTTP, MTURN, MTUS1, MXD1, MXD4, MYB, MYBL2, MYC, MYH10, MYL12B, MYO18A, MYO9B, MZT2A, N4BP2L2, NAA50, NAB2, NALF2, NAMPT, NAP1L1, NAP1L4, NAPG, NASP, NCAM1, NCAPD2, NCAPG, NCBP1, NCK1, NCK2, NCOA7, NCOR2, NDC80, NDN, NDOR1, NDRG1, NDRG2, NDUFA13, NDUFA3, NDUFA7, NDUFB3, NDUFB5, NECTIN1, NECTIN3, NEDD4, NEIL2, NEK2, NEK7, NETO2, NEU1, NFATC1, NFATC2, NFIB, NFKB1, NFKBIA, NFKBIL1, NFKBIZ, NFRKB, NGFR, NHSL3, NID2, NIM1K, NKX2-2, NLN, NMB, NMD3, NME1, NME2, NME6, NMI, NNT, NOG, NOP10, NOP53, NOP56, NOP58, NOTCH2, NOTCH4, NPHP3, NPLOC4, NPM1, NPM2, NR3C1, NR4A1, NR4A2, NR4A3, NRAS, NRBP2, NRCAM, NRP1, NSD2, NSFL1C, NUAK1, NUDCD3, NUDT15, NUDT6, NUDT9, NUMA1, NUP188, NUP214, NUP37, NUP43, NUP54, NUP88, NUPR1, OAZ1, OBSCN, OCLN, OGFR, OGG1, OGT, OIP5, OMG, OPA1, OSGEPL1, OSMR, PA2G4, PABPC4, PACC1, PACSIN3, PAFAH1B1, PAFAH1B2, PAFAH1B3, PAICS, PAIP1, PAIP2, PAK1, PARD3, PARG, PARK7, PARP1, PARP4, PARVB, PBX1, PBX2, PCBP2, PCDH7, PCDH9, PCDHB15, PCGF3, PCK2, PCMTD2, PCNA, PCNT, PCSK6, PCYOX1, PDCD5, PDE3B, PDE4C, PDE4DIP, PDE7A, PDE9A, PDGFA, PDGFD, PDGFRA, PDHA1, PDHB, PDK1, PDK4, PDLIM5, PDP1, PDPK1, PDPN, PDSS1, PDSS2, PDXK, PDXP, PDZRN3, PERP, PEX11B, PEX26, PFKFB3, PFKFB4, PFKL, PGAP1, PGK1, PGM3, PHB1, PHB2, PHF5A, PHKG2, PHLDA1, PHLDA2, PHLPP2, PI4K2A, PIAS1, PICALM, PIF1, PIGO, PIK3C2A, PIK3C2B, PIK3CA, PIK3CB, PIK3CD, PIK3R3, PIKFYVE, PIM1, PIM3, PIN4, PITHD1, PKD2, PKIA, PKP4, PLA2G4A, PLAT, PLAUR, PLCB3, PLCB4, PLCD1, PLEK2, PLEKHA1, PLEKHB2, PLK2, PLOD2, PLOD3, PLPP3, PLPPR5, PLSCR1, PLTP, PLXNA1, PLXNA3, PLXNB1, PMAIP1, PMEPA1, PMM1, PNO1, PNPLA8, PNPT1, PNRC1, POLD2, POLDIP2, POLE, POLE2, POLR1C, POLR2E, POLR2F, POLR2K, POLR2L, POLR3A, POLR3C, POLR3K, PON2, POSTN, PPARGC1A, PPARGC1B, PPFIBP1, PPIA, PPIB, PPIC, PPIH, PPP1R12A, PPP1R14A, PPP1R14C, PPP2CB, PPP2R1A, PPP2R5A, PPP2R5D, PPP5C, PPRC1, PPT1, PRC1, PRDX2, PRDX3, PRDX4, PREB, PRKAA1, PRKACA, PRKACB, PRKAR1A, PRKAR2A, PRKAR2B, PRKCE, PRKCZ, PRKDC, PRKX, PRMT1, PROM1, PRPF8, PRR14, PRR3, PRRX1, PRSS53, PSAP, PSEN2, PSENEN, PSMA2, PSMA5, PSMA7, PSMB3, PSMB5, PSMB8, PSMB9, PSMC1, PSMC2, PSMC3IP, PSMC4, PSMC5, PSMD1, PSMD2, PSMD3, PSMD4, PSMD5, PSMD7, PSMD8, PSMD9, PSME3, PSME4, PSMG1, PSRC1, PSTPIP2, PTBP1, PTGDS, PTGR2, PTK2B, PTMA, PTP4A3, PTPA, PTPN1, PTPN11, PTPN12, PTPN21, PTPN3, PTPRE, PTPRK, PTTG1, PURG, PUS7, PWP1, PXK, PYCARD, PYCR3, QDPR, QPRT, QTRT1, R3HDM2, RAB11A, RAB11B, RAB11FIP3, RAB11FIP5, RAB13, RAB1A, RAB20, RAB2A, RAB2B, RAB31, RAB33A, RAB34, RAB35, RAB3D, RAB40C, RABEP2, RABL3, RAC1, RACGAP1, RAD1, RAD23B, RAD51, RAD51AP1, RAD54L, RAE1, RAF1, RALGDS, RALY, RAMP2, RANBP3, RANGAP1, RAP1A, RAP1GAP, RAPGEF1, RAPGEF2, RAPGEFL1, RARRES1, RARS1, RASA1, RASAL2, RASSF2, RASSF3, RB1CC1, RBFOX2, RBM12, RBM4, RBM8A, RBMS1, RBMX, RBP1, RBPMS, RCC1, RCC2, RCL1, RCN2, REC8, RECK, REL, RELB, RERG, RESF1, REV3L, REXO2, RFC1, RFC3, RFC5, RFK, RFNG, RGS16, RGS2, RHBDF1, RHEB, RHOA, RHOB, RHOG, RHOU, RHPN1, RICTOR, RIGI, RIN2, RIOK3, RIPK1, RIPK4, RIT1, RMI1, RNASET2, RND1, RNF10, RNF130, RNF139, RNF144A, RNF7, RNGTT, RNH1, ROBO3, ROCK1, ROPN1B, RPA1, RPA3, RPL10, RPL10A, RPL14, RPL18, RPL18A, RPL23, RPL27A, RPL31, RPL36, RPL37, RPL5, RPL6, RPL9, RPS10, RPS11, RPS12, RPS15, RPS15A, RPS19, RPS20, RPS21, RPS27, RPS3A, RPS4X, RPS6KC1, RPS7, RPSA, RTN4, RTP4, RUNX1, RUVBL2, RWDD1, RXYLT1, S100A10, S100A11, S100A16, S100A4, S100B, SAC3D1, SACS, SAE1, SAFB2, SAMD9, SAP30BP, SARS2, SAT1, SC5D, SCAI, SCAMP2, SCD, SCG5, SCMH1, SCML1, SCN9A, SCNN1D, SCO2, SCP2, SCRIB, SDC2, SDCBP, SEC24A, SEC24D, SEC31A, SEC61A1, SEC61B, SEC62, SEL1L3, SELENOP, SEMA3C, SEMA4B, SEPHS2, SERINC1, SERINC5, SERP1, SERPINE2, SERPINF1, SERPINH1, SERPINI1, SERTAD1, SET, SF3A3, SF3B3, SFRP1, SFXN1, SGCE, SH3BGRL2, SH3BP2, SHANK3, SHC1, SHC3, SHROOM3, SIAH1, SIK1, SIPA1, SIRT3, SIVA1, SKIL, SKP1, SLC10A3, SLC11A2, SLC18A1, SLC19A1, SLC1A3, SLC1A4, SLC20A1, SLC20A2, SLC23A2, SLC25A1, SLC25A11, SLC25A15, SLC25A20, SLC25A24, SLC25A28, SLC25A36, SLC25A4, SLC25A5, SLC26A4, SLC29A1, SLC29A3, SLC2A1, SLC30A7, SLC35B4, SLC38A2, SLC39A13, SLC39A14, SLC39A7, SLC39A8, SLC41A1, SLC43A3, SLC48A1, SLC4A11, SLC4A2, SLC4A7, SLC50A1, SLC5A3, SLC66A3, SLC6A6, SLC6A8, SLC7A2, SLC7A5, SLC8B1, SLPI, SMAD3, SMAD4, SMAD5, SMARCA1, SMARCA4, SMARCA5, SMC1A, SMC2, SMC3, SMC4, SMC5, SMCO4, SMCR8, SMG1, SMG6, SMPD1, SMS, SNAP25, SNAPC5, SNRPA1, SNRPD1, SNRPG, SNU13, SNX33, SNX5, SNX6, SNX8, SOAT1, SOD1, SOD2, SORBS1, SORD, SORT1, SOS1, SOX10, SOX21, SOX4, SP3, SPATA2, SPATS2L, SPC25, SPCS1, SPDL1, SPG7, SPHK1, SPIN1, SPIRE1, SPP1, SPRED2, SPRY2, SQOR, SQSTM1, SRCIN1, SREBF2, SRF, SRGAP2, SRGN, SRP72, SRP9, SRPK2, SRPRA, SRSF1, SRSF12, SRSF2, SRSF7, SRXN1, SS18, SSRP1, ST3GAL6, ST6GALNAC6, STAG1, STAM, STAP2, STARD10, STARD8, STAT1, STAT5B, STC1, STC2, STIM1, STIMATE, STK10, STK38L, STOM, STRBP, STT3B, STX16, STX18, STX7, STX8, SUDS3, SUGT1, SUPT4H1, SURF1, SYMPK, SYN3, SYNGR1, SYNJ2, SYTL2, SYVN1, TAB1, TAB2, TAB3, TAF12, TAF13, TAF6, TAF9B, TARS1, TBC1D8B, TBCA, TBCB, TBCEL, TBP, TCEA1, TCEAL1, TCEAL3, TCEANC, TCF25, TCF3, TCF4, TCF7, TCP1, TELO2, TENT4A, TEX15, TFAP2A, TFDP1, TFDP2, TFE3, TFRC, TGFB1I1, TGFB2, TGFB3, TGFBR1, TGFBR2, TGFBR3, TGIF1, THBS1, THBS4, THUMPD1, THUMPD3, TIA1, TIAM1, TIMCC, TIMP1, TIMP3, TIMP4, TIPIN, TJP1, TKFC, TLK1, TLR2, TLR3, TM9SF3, TMBIM4, TMCC3, TMCO6, TMED10, TMEM123, TMEM14C, TMEM158, TMEM229B, TMEM64, TMEM70, TMEM97, TMOD1, TMPO, TMSB4X, TMT1A, TNFAIP3, TNFRSF10B, TNFRSF12A, TNFRSF1A, TNFSF10, TNFSF9, TNIK, TNS3, TOB1, TOM1L1, TOMM20, TOP1, TOP2A, TOPBP1, TOR2A, TOR3A, TP53, TP53BP2, TP53I3, TPD52L1, TPK1, TPM1, TPM4, TPP1, TPR, TPT1, TRA2B, TRAF2, TRAF6, TRAF7, TRAPPC4, TRAPPC6A, TRIM14, TRIM21, TRIM24, TRIM25, TRIM27, TRIM28, TRIM62, TRIP10, TRMT1L, TRPC1, TRPC4AP, TRPS1, TRPV4, TSC1, TSKU, TSPAN13, TSPAN3, TSPAN4, TSR2, TTC27, TTK, TTLL4, TTLL5, TUBA1C, TUBA4A, TUBB2A, TUBB2B, TUBB3, TUBB4B, TUT7, TXN, TXNIP, TYRP1, UBA1, UBA52, UBA6, UBB, UBE2C, UBE2D2, UBE2J2, UBE2L3, UBE2M, UBE2S, UBE3A, UBE4B, UBIAD1, UBP1, UBR2, UBR3, UBTD2, UBTF, UCHL1, UCHL3, UCP2, UFD1, UHRF1, UHRF2, ULK1, ULK2, UNC119, UNC13B, UNC93B1, UNKL, UPP1, UQCR11, UQCRB, UQCRHL, UQCRQ, URB2, USF2, USP11, USP18, USP21, USP4, USP49, USP53, UTP18, UVRAG, UXT, VAMP4, VAPB, VARS1, VAT1, VAV2, VCAN, VCL, VDAC1, VDAC3, VEGFA, VEZF1, VEZT, VIM, VLDLR, VPS13B, VPS35, VPS4B, VPS50, VPS52, VWCE, VWF, WAPL, WARS1, WASL, WDR43, WDR77, WNT3, WRAP73, WWTR1, XAB2, XBP1, XPC, XPO7, XRCC3, XRN1, YBX2, YBX3, YES1, YKT6, YWHAB, YWHAH, ZBTB18, ZBTB47, ZBTB8A, ZBTB8B, ZC3H12A, ZCCHC24, ZEB2, ZFP36, ZFP36L1, ZFP62, ZFYVE27, ZGPAT, ZHX3, ZKSCAN5, ZMIZ1, ZMIZ2, ZMPSTE24, ZMYND11, ZNF180, ZNF275, ZNF331, ZNF512B, ZNF562, ZNF564, ZNF594, ZNF597, ZNF608, ZNF638, ZNF641, ZNF675, ZNF789, ZNRD2, ZSCAN2, ZSCAN9, ZSWIM6, ZWILCH, ZWINT

Column: NIHMS882515-supplement-Supp_Table_4.xlsx-GSEA_Genesets_Analyzed-AK2
Caption: to annotate differentially enriched biological pathways (Fig. 2b, c, Extended Data Fig. 4, and **Supplementary Table 4a–f**)
Genes (1966): A2M, AAMP, AARSD1, ABAT, ABCE1, ABL1, ABR, ACAA2, ACADSB, ACAT1, ACKR3, ACO2, ACP1, ACTB, ACTL6A, ACTN1, ACTN4, ACVR1, ADA, ADAM15, ADAMTS1, ADAMTS3, ADAR, ADCY3, ADCY7, ADCY9, ADD3, ADGRL3, ADH5, ADM, ADORA2B, AEBP1, AFAP1L2, AFDN, AFF2, AFF4, AGER, AGGF1, AGO2, AGPAT5, AGRN, AGTPBP1, AGTRAP, AHCTF1, AHNAK, AIFM2, AK2, AK3, AKAP1, AKAP12, AKAP5, AKR1A1, AKR7A2, AKR7A3, AKT1S1, AKT2, ALAD, ALAS1, ALCAM, ALDH2, ALDH3A1, ALDH5A1, ALDH6A1, ALDH9A1, ALDOC, ALG6, ALX1, ALX3, AMFR, AMIGO2, AMOT, AMZ2, ANAPC10, ANK3, ANKIB1, ANKRD40, ANKRD52, ANKRD6, ANLN, ANO6, ANXA1, ANXA2, ANXA5, AOC2, AP1S2, AP3M1, APBB2, APC, APCDD1, APEX1, APLP1, APLP2, APOBEC3B, APOBEC3G, APOD, APOE, APPBP2, AQR, ARAP1, ARCN1, ARF1, ARF6, ARFGEF1, ARFGEF2, ARFIP1, ARFIP2, ARHGAP1, ARHGDIB, ARHGEF11, ARHGEF17, ARHGEF2, ARHGEF26, ARIH1, ARL5B, ARL8A, ARMCX2, ARPC1B, ARPC2, ARPC4, ARSA, ARVCF, ASB6, ASCC2, ASF1A, ASIC4, ASL, ASNS, ASPH, ASS1, ASXL1, ATF1, ATF3, ATF4, ATF5, ATG14, ATG4D, ATMIN, ATP1A1, ATP2A2, ATP2A3, ATP5F1D, ATP5F1E, ATP5IF1, ATP5MC3, ATP6V0A1, ATP6V0A2, ATP6V0C, ATP6V1D, ATP6V1E1, ATP6V1E2, ATP7A, ATP7B, ATRIP, ATRNL1, ATRX, ATXN3, ATXN7, AURKAIP1, AURKB, AUTS2, AVPI1, AXIN1, AZGP1, B2M, B3GAT1, B3GNT5, B4GALT1, B4GALT3, B4GALT4, BACE2, BAD, BAG3, BAG4, BAIAP2, BAK1, BAMBI, BANP, BARD1, BBX, BCAR3, BCL10, BCL2, BCL2L11, BCL7A, BCOR, BCORL1, BDH2, BEND5, BET1, BEX3, BHLHE40, BHLHE41, BID, BIRC2, BIRC3, BIRC5, BLM, BLOC1S4, BLTP2, BMP2K, BMP6, BNIP3, BORA, BRAF, BRCA1, BRCA2, BRCC3, BRD8, BRF1, BST2, BTG1, BTG2, BUB1B, C11orf58, C1QBP, C1orf54, C2, C2orf69, C3orf52, C3orf62, C5, C9orf40, C9orf72, CA12, CA2, CA8, CAB39L, CACNA2D1, CACNB1, CACYBP, CADM1, CALCOCO1, CALD1, CALM1, CALM2, CAMK2D, CAND1, CAPG, CAPN3, CAPRIN2, CARD8, CARS2, CASP2, CASP3, CASP8, CASP9, CAT, CBL, CBR3, CBS, CBX5, CBX6, CCDC14, CCDC186, CCDC43, CCDC47, CCDC85B, CCDC88A, CCDC88C, CCN1, CCN2, CCNA2, CCNB1, CCNB2, CCND1, CCND3, CCNE1, CCNE2, CCNJL, CCPG1, CCT2, CCT6B, CD2BP2, CD55, CD58, CD59, CD70, CD81, CD9, CDC25A, CDC25B, CDC25C, CDC27, CDC40, CDC42, CDC42BPA, CDC42BPG, CDC45, CDC6, CDCA7, CDCA8, CDH1, CDH11, CDH3, CDK1, CDK14, CDK18, CDK2AP1, CDK4, CDK8, CDKN1A, CDKN1B, CDKN1C, CDKN2A, CDKN2C, CDKN3, CDS1, CDT1, CEBPB, CEBPD, CEBPG, CELF2, CELSR2, CEMIP2, CENPA, CENPN, CENPO, CENPU, CEP57, CEP72, CERK, CFL2, CFLAR, CHAC1, CHAF1B, CHCHD6, CHEK1, CHEK2, CHFR, CHKA, CHML, CHMP1B, CHN1, CHPF2, CHPT1, CHRNA10, CHRNB1, CHST3, CIRBP, CIT, CKAP2, CKAP5, CKS2, CLDN11, CLDN7, CLGN, CLINT1, CLIP1, CLMP, CLN5, CLN8, CLTC, CMTM6, CNIH4, CNN2, CNTF, CNTRL, CNTROB, COIL, COL11A1, COL16A1, COL18A1, COL24A1, COL3A1, COL6A1, COL6A2, COQ3, CORO2A, COX5A, COX5B, COX6B1, COX6C, COX7A2, COX7B, COX8A, CPE, CPEB3, CPPED1, CPSF1, CPSF6, CPT1A, CPT1B, CPT1C, CPXM1, CRABP1, CRABP2, CRACD, CRACR2A, CREB1, CREB3L2, CREB3L4, CREBBP, CREG1, CREM, CRIP2, CRYZ, CSNK1A1, CSNK1D, CSNK1G1, CSNK1G2, CSNK2A1, CSNK2A2, CSPG4, CSRNP1, CSRP1, CTDSP2, CTNNB1, CTNND1, CTPS1, CTSA, CTSC, CTSL, CTSO, CUL1, CUL4B, CUL7, CUL9, CUX1, CX3CL1, CXCL16, CXCR4, CXorf38, CYB5R4, CYBB, CYCS, CYFIP2, CYP2J2, CYTH1, DAB2, DAB2IP, DACH1, DACH2, DAP, DARS1, DBF4B, DCLRE1C, DCTD, DCTN1, DCTN2, DCX, DDOST, DDR1, DDR2, DDX21, DDX28, DDX39A, DDX41, DDX59, DECR1, DEDD, DELE1, DENND11, DENR, DEPDC1, DEPTOR, DERL1, DGCR6, DGKG, DGKQ, DHX15, DHX58, DKC1, DLG5, DNAJA1, DNAJB1, DNAJB4, DNAJC3, DNAJC8, DNAJC9, DNER, DNM3, DOCK4, DOK4, DPEP1, DPY19L1, DRAP1, DST, DTL, DUSP1, DUSP12, DUSP16, DUSP2, DUSP3, DUSP6, DVL2, DYNC1LI2, DYRK1A, DYRK2, DZIP1, E2F1, E2F2, EBNA1BP2, EBP, ECH1, ECI2, ECSIT, ECT2, EDA2R, EEF1G, EEF2, EEIG2, EFNB2, EFNB3, EFS, EGFL7, EGR1, EGR2, EHHADH, EID2, EIF2AK3, EIF2AK4, EIF2S1, EIF3A, EIF3D, EIF3E, EIF3F, EIF4EBP1, EIF4G2, EIF4H, ELF1, ELK1, ELL2, ELMO1, ELOC, ELOVL6, EML2, EMP1, EMP3, ENO1, ENO2, ENOSF1, ENOX2, ENPP1, ENPP3, ENPP5, ENTPD4, ENY2, EP300, EPB41, EPB41L2, EPB41L5, EPC2, EPHB4, EPHX1, EPHX2, EPS15, ERBB2, ERBB3, ERBIN, ERCC2, ERCC6L, ERCC8, ERGIC3, ERLIN2, ERO1A, ERP44, ERRFI1, ETHE1, ETNK2, ETS1, ETS2, ETV1, EVI5, EVL, EVPL, EXO1, EXOC4, EXOC7, EXOSC4, EXT1, EZR, F5, FADS1, FAF1, FAM171A1, FAM193A, FAM89B, FANCA, FANCF, FARP2, FBLN1, FBN1, FBXO11, FBXO28, FBXO3, FBXO5, FBXW7, FCF1, FDXR, FEN1, FES, FGF2, FGF7, FGL2, FH, FHIP2A, FHL2, FHOD3, FICD, FIS1, FKBP4, FKBP9, FLNA, FLOT2, FMO4, FOS, FOSB, FOXC1, FOXD1, FOXM1, FOXN3, FOXO1, FOXP2, FRMD4A, FRZB, FTL, FURIN, FUS, FXN, FXR1, FXYD3, FYN, FYRD1, FZD4, FZD7, G6PD, GAA, GAB1, GABBR1, GABRB3, GADD45A, GADD45G, GAL, GAL3ST4, GALK1, GALM, GALNT1, GALNT2, GALNT6, GALT, GAMT, GART, GAS1, GATAD2A, GBA2, GBF1, GCH1, GCHFR, GCLC, GCSH, GEM, GEMIN2, GEMIN6, GEMIN7, GFPT2, GGCX, GGH, GINS2, GJB2, GLB1, GLCE, GLIPR2, GLMN, GLO1, GLRX, GLRX2, GLUD1, GNAI2, GNAI3, GNAS, GNAZ, GNB4, GNB5, GNG11, GNG12, GNG2, GNG4, GNG5, GNPTAB, GNRH1, GNS, GOLT1A, GOT1, GOT2, GPD1, GPHRB, GPLD1, GPSM1, GPSM2, GPX3, GPX4, GRB14, GRB2, GREB1, GRHL1, GRIK3, GRK3, GRSF1, GSK3A, GSN, GSPT2, GSTM2, GSTM4, GTF2A1, GTF2B, GTF2H1, GTF2I, GUSB, GYG1, H1-1, H1-10, H1-2, H1-6, H2AC20, H2AC4, H2AC6, H2AX, H2AZ2, H2BC11, H2BC13, H2BC15, H2BC21, H2BC5, H3C10, H3C6, H4C8, HACD3, HACL1, HADHA, HAPSTR1, HAS3, HBD, HBEGF, HBP1, HDAC11, HDAC4, HDAC9, HDHD5, HELLS, HERC5, HES1, HEXB, HEXIM1, HIF1A, HIP1, HIPK2, HK2, HLA-B, HLA-C, HLA-DMA, HLA-DPB1, HLA-DRA, HLA-E, HLA-F, HLF, HMBS, HMGB1, HMGCL, HMGCR, HMGCS1, HMOX1, HNRNPA1, HNRNPA3, HNRNPDL, HOMER1, HOMER2, HOMER3, HOXA10, HOXD10, HOXD8, HOXD9, HRAS, HSD17B11, HSD17B14, HSDL2, HSP90AA1, HSP90B1, HSPA13, HSPA1B, HSPA8, HSPA9, HSPB1, HSPG2, HSPH1, HTATSF1, HUWE1, HVCN1, ICA1L, ICAM2, ICE1, ID1, ID2, IDH3B, IER2, IER5, IFI16, IFI30, IFI35, IFIH1, IFIT1, IFIT3, IFITM2, IFITM3, IFNGR2, IFT25, IFT74, IGFBP2, IGHMBP2, IGSF3, IK, IKBKG, IKZF2, IL1RAP, IL6R, IL6ST, IL7R, IMMP1L, IMPA1, IMPDH1, INCENP, INSIG2, INTS11, INTS4, IP6K1, IPO9, IQGAP1, IRAK1, IRF2, IRF7, ISG15, ISYNA1, ITFG1, ITFG2, ITGA2, ITGA4, ITGA5, ITGB1, ITGB8, ITPR1, ITPR2, ITPRIPL2, JADE2, JAG1, JAM3, JARID2, JMJD1C, JUN, JUNB, JUND, KANK2, KAT2A, KAT5, KATNB1, KBTBD2, KCNIP2, KCNN2, KCNN4, KCNQ5, KCTD12, KDELR1, KDELR3, KDM4B, KDM5B, KHDC4, KHDRBS3, KIAA0040, KIF14, KIF20A, KIF21A, KIF22, KIF2C, KIF3B, KIF3C, KITLG, KLF10, KLF12, KLF4, KLF5, KLHDC2, KLHL12, KMT2A, KNOP1, KPNA1, KPNA2, LAGE3, LAMA1, LAMA2, LAMA4, LAMB1, LAMB2, LAMP1, LAMP2, LAPTM4B, LAPTM5, LCA5, LCMT1, LCOR, LCP1, LDLR, LDLRAD3, LEPR, LETM1, LGALS3BP, LGALS8, LHFPL2, LHFPL6, LIFR, LIG1, LIG3, LIPA, LMNB1, LMO4, LMTK1, LOC728392, LONP1, LOX, LPAR4, LPCAT1, LPCAT4, LPIN1, LPIN2, LRFN4, LRIG1, LRP8, LRPPRC, LSAMP, LSG1, LSM2, LSM4, LSM7, LSS, LST1, LTA4H, LTBP1, LTBP4, LTK, LYSET, LYST, MACF1, MAD1L1, MAD2L1, MAD2L2, MAFF, MAGEA11, MAGEA3, MAGEH1, MAGOHB, MALT1, MAN2A2, MAP1B, MAP1LC3B, MAP1S, MAP2, MAP2K1, MAP2K2, MAP2K3, MAP2K5, MAP2K6, MAP2K7, MAP3K1, MAP3K2, MAP3K5, MAP3K9, MAP4K1, MAPK1, MAPK12, MAPK13, MAPK14, MAPK3, MAPK4, MAPK6, MAPK8, MAPK9, MAPKAP1, MAPKAPK2, MAPKAPK3, MAPRE1, MAPRE2, MAPT, MARCKSL1, MARK2, MAST2, MAT1A, MATN2, MATN4, MATR3, MAU2, MAX, MB21D2, MBD2, MCL1, MCM10, MCM3, MCM6, MCM7, MCTS1, MDM2, MECOM, MED11, MED12, MED14, MED17, MED21, MED23, MEF2C, METTL3, MFAP3, MFAP3L, MGLL, MGST1, MICB, MID1IP1, MIF, MINDY1, MIS12, MITF, MLYCD, MMP14, MMP15, MNAT1, MNT, MOBP, MORC3, MORF4L2, MOV10, MPDZ, MPZL1, MRE11, MRPL51, MRPS15, MRPS18C, MRPS22, MRPS27, MRS2, MSH5, MSH6, MSMO1, MSN, MSRB1, MT2A, MT3, MTERF1, MTMR3, MTOR, MTUS1, MXD1, MXI1, MYB, MYBBP1A, MYBL2, MYC, MYD88, MYH14, MYH9, MYL6, MYL6B, MYO16, MYO6, N4BP1, N4BP2, N4BP2L2, NAA38, NAMPT, NAP1L1, NAPG, NAT1, NAV1, NBEAL2, NCAPG2, NCAPH, NCK1, NCKAP5, NCOA3, NCOR1, NCOR2, NCS1, NDC80, NDUFA1, NDUFB2, NDUFB4, NDUFB5, NDUFB6, NECAB3, NECTIN1, NECTIN2, NEDD8, NEK2, NEK4, NELL2, NEU1, NF1, NFATC2, NFATC3, NFATC4, NFE2L2, NFE2L3, NFKB2, NFKBIA, NFX1, NFXL1, NFYA, NFYC, NHEJ1, NIF3L1, NIM1K, NIPBL, NKD1, NKTR, NMB, NME1, NME3, NME4, NME6, NMI, NOCT, NOD2, NOL3, NOTCH1, NOTCH4, NPAS2, NPC1, NPM1, NQO1, NR1H3, NR3C1, NRAS, NRCAM, NRP1, NSD1, NSDHL, NT5C2, NT5C3B, NUCB2, NUDT21, NUDT4, NUDT4B, NUFIP1, NUP205, NUP210, NUP50, NUP54, NUP62, NUP88, NUPR1, NUSAP1, NUTF2, OCRL, ONECUT2, OPA1, OPLAH, OS9, OSBPL1A, OSBPL9, OSGIN2, OSMR, OSR1, OSTF1, OTUD4, OXCT2, P2RX6, P4HA2, PACSIN3, PAG1, PAGE1, PAIP2, PAK1, PAK3, PALLD, PAQR4, PARD3, PARN, PARP2, PATJ, PAX6, PBK, PBRM1, PBX3, PCBD1, PCDH1, PCDH17, PCDH9, PCGF1, PCLO, PCNA, PCNP, PCOLCE2, PCSK6, PDCD2, PDCD5, PDE4DIP, PDE8A, PDGFA, PDGFRA, PDGFRL, PDHX, PDIA6, PDK1, PDLIM3, PDLIM4, PDLIM5, PDLIM7, PDPK1, PDS5B, PDZRN3, PEA15, PEF1, PELI1, PER3, PERP, PEX1, PEX12, PEX13, PEX16, PEX3, PFDN4, PFKP, PGK1, PGM1, PGRMC2, PHB1, PHF20, PHF20L1, PHGDH, PHKA2, PHLDA1, PHLDA2, PHYH, PI4KA, PIGK, PIGS, PIGZ, PIK3AP1, PIK3CA, PIK3CB, PIK3CD, PIK3R1, PIM3, PIN4, PINK1, PIP4K2C, PITPNM1, PITRM1, PKD2, PKM, PKMYT1, PLA2G15, PLA2G6, PLAAT3, PLAG1, PLAT, PLCB4, PLCE1, PLD2, PLD3, PLEC, PLEKHF1, PLEKHH2, PLEKHM2, PLIN2, PLIN3, PLK1, PLK4, PLLP, PLPP3, PLSCR1, PLXNB1, PMAIP1, PMF1, PMM1, PNKP, PNMA8A, PNO1, PNP, PNRC2, PODXL, POGLUT3, POLB, POLD1, POLD3, POLD4, POLE, POLR1C, POLR2B, POLR2E, POLR2G, POLR2I, POLR2J, POLR2K, POLR2L, POR, POT1, POU4F1, PPAT, PPDPF, PPFIA1, PPIB, PPID, PPIL2, PPM1B, PPP1CA, PPP1R14B, PPP1R15A, PPP1R35, PPP1R3C, PPP1R3D, PPP1R7, PPP2CB, PPP2R1A, PPP2R1B, PPP2R5E, PPT1, PRDX2, PRDX4, PRDX5, PRKAB1, PRKACB, PRKAG1, PRKAG2, PRKAR1B, PRKAR2B, PRKCA, PRKCI, PRKDC, PRKRA, PRKX, PROS1, PRPSAP1, PRPSAP2, PRRC2A, PRRT3, PRSS23, PRXL2A, PSEN1, PSIP1, PSMA3, PSMA6, PSMB10, PSMB2, PSMB9, PSMC1, PSMC3, PSMC5, PSMC6, PSMD10, PSMD11, PSMD2, PSMD3, PSMD4, PSMD5, PSMD6, PSMD7, PSMD9, PSMG1, PTAR1, PTCH1, PTN, PTP4A3, PTPA, PTPN13, PTPN18, PTPN4, PTPRE, PTPRF, PTS, PTTG1, PURG, PUS7L, PVR, PXDN, PXN, PXYLP1, PYGL, QPCTL, RAB10, RAB14, RAB27A, RAB32, RAB35, RAB3IP, RAB40B, RAB40C, RAC3, RACGAP1, RAD1, RAD17, RAD21, RAD23B, RAD51, RAD9A, RADX, RAE1, RALA, RAMP1, RANBP2, RAP1A, RAP1B, RAP2A, RAP2C, RAPGEF1, RAPGEF2, RARA, RASA1, RASA2, RASAL1, RASGRP1, RB1, RBBP5, RBM10, RBM15B, RBM4, RBM8A, RBMS2, RBP7, RBX1, RCAN2, RCC1, RCC2, RCN1, RCN3, RDH11, RDH5, RECQL4, REEP5, RELA, RERE, REV1, REV3L, RFC2, RFC3, RFC4, RFESD, RGL1, RGMA, RGS10, RGS12, RGS3, RHBDF2, RHOB, RHOU, RHPN1, RICTOR, RIMKLA, RIT1, RNASE1, RND3, RNF11, RNF13, RNF213, RNF216, ROBO3, ROR1, RPA1, RPA2, RPA4, RPAIN, RPF2, RPGR, RPL10, RPL10A, RPL15, RPL18A, RPL19, RPL28, RPL3, RPL37, RPL9, RPLP1, RPP25, RPP40, RPS10, RPS11, RPS13, RPS16, RPS18, RPS19, RPS20, RPS27A, RPS28, RPS3A, RPS6, RPS6KA1, RPS6KB2, RPS8, RPSA, RPTOR, RRAGA, RRAS, RRAS2, RRM1, RRP15, RSF1, RSL1D1, RTEL1, RTN4, RUNX1, RXRB, RYBP, S100A6, S100B, S100PBP, S1PR2, S1PR5, SAC3D1, SACK1D, SAMD1, SAMHD1, SAR1A, SASH1, SAT1, SATB1, SC5D, SCAF11, SCAMP5, SCAND1, SCD, SCG5, SCML2, SDC2, SDC3, SDC4, SDHA, SEC23B, SEC24C, SEC31A, SEL1L, SEL1L3, SELENBP1, SELENOH, SELENOT, SELL, SEMA4C, SEMA4F, SEMA5A, SEMA6D, SENP5, SERBP1, SERGEF, SERPINA5, SERPINB6, SERPINF1, SESN1, SETD3, SETD7, SF3B1, SFPQ, SFR1, SFRP1, SFRP2, SFXN2, SGCB, SGK1, SGO1, SGO2, SGPL1, SH3D19, SHC1, SHFL, SIAH1, SIAH2, SIDT2, SIK1, SIRPA, SIX4, SKA2, SKIC3, SKP1, SLC11A2, SLC16A10, SLC16A6, SLC19A2, SLC1A1, SLC1A5, SLC20A1, SLC20A2, SLC22A5, SLC23A2, SLC25A12, SLC25A13, SLC25A46, SLC25A5, SLC25A51, SLC26A2, SLC27A2, SLC29A1, SLC2A10, SLC2A4, SLC30A5, SLC30A7, SLC35B1, SLC35D2, SLC35E1, SLC35F2, SLC38A1, SLC39A6, SLC3A2, SLC43A3, SLC44A1, SLC48A1, SLC4A7, SLC66A1, SLC66A2, SLC67A2, SLC6A8, SLC75A1, SLC7A1, SLC7A11, SLC7A5, SLC8B1, SLC9A1, SLCO4A1, SLFN12, SMAD3, SMAD4, SMARCA1, SMARCA2, SMARCA5, SMARCC2, SMARCE1, SMC1A, SMC2, SMC4, SMC6, SMIM14, SMOC1, SMOX, SMPDL3A, SMS, SMTN, SMURF1, SMURF2, SNAI1, SNAP23, SNAP25, SNAPIN, SNRK, SNRNP70, SNRPA1, SNRPD2, SNTB2, SNX13, SNX2, SNX6, SOCS2, SOCS3, SOD1, SOD2, SOD3, SOX2, SP1, SP3, SPARC, SPC25, SPCS1, SPEN, SPHK1, SPHK2, SPMIP6, SPOCK1, SPP1, SPR, SPSB3, SPTAN1, SQLE, SQSTM1, SRD5A1, SREK1, SRP72, SRPRA, SRPX, SRSF6, SRSF7, SSBP4, SSNA1, SSR1, SSR4, SSU72, SSX1, ST3GAL1, ST3GAL4, ST3GAL5, ST6GAL1, ST6GALNAC5, STARD10, STAT1, STAT2, STAT5B, STC2, STEAP1, STEAP3, STK11, STK38L, STRADB, STRAP, STS, STT3A, STT3B, STUB1, STX17, STX3, SUB1, SUDS3, SUGP2, SUPV3L1, SUSD5, SUV39H1, SYF2, SYNCRIP, SYNGR1, SYNPO, SYTL2, TAB2, TACC1, TAF1, TAF10, TAF12, TAF5L, TAF6L, TAF9, TAGLN, TAGLN2, TAOK2, TAOK3, TAPT1, TASOR, TBCC, TBCE, TBX2, TCAIM, TCEA2, TCEAL9, TCERG1, TCF12, TCF25, TCF3, TCF4, TCF7, TCF7L1, TCIRG1, TCOF1, TCTN1, TDRD7, TEAD2, TEAD4, TEF, TENT5A, TEP1, TEX10, TEX15, TF, TFAM, TFAP4, TFDP1, TFR2, TGFB1I1, TGFB2, TGFBR1, TGFBR3, THBS1, THEMIS2, THRB, THTPA, THUMPD3, TIA1, TIAL1, TIAM2, TIMELESS, TIMM17A, TIMM23, TIMM8A, TIMP1, TIMP3, TIRAP, TJP1, TJP2, TK1, TKFC, TKT, TLE2, TLE3, TLK1, TLR3, TM4SF1, TMBIM6, TMCC3, TMED10, TMEM144, TMEM205, TMEM219, TMEM260, TMEM45A, TMF1, TMTC1, TNC, TNFAIP3, TNFAIP6, TNFRSF10B, TNFRSF21, TNFSF13, TNK2, TNKS, TNRC6A, TNS3, TOB1, TOM1, TOMM20, TOMM40, TOMM70, TONSL, TOP1, TOX, TOX4, TP53I11, TPD52L1, TPM2, TPM4, TPST2, TPT1, TPX2, TRAF3, TRAF6, TRAF7, TRAM2, TRAPPC4, TRAPPC9, TRAT1, TRIB1, TRIB3, TRIM21, TRIM22, TRIM28, TRIO, TRMT61B, TRPM3, TRPS1, TSC2, TSC22D1, TSPAN5, TSPO, TSPYL2, TST, TTC28, TTC3, TTC39A, TTC39C, TTC5, TUBB, TUBB2A, TUBGCP3, TUBGCP4, TULP4, TUSC1, TUT4, TXN, TXNIP, TXNL4A, TXNRD2, TXNRD3, TYMP, TYMS, U2AF1, U2SURP, UAP1, UBA6, UBB, UBE2C, UBE2D3, UBE2E3, UBE2M, UBE2N, UBE2QL1, UBE2T, UBE3B, UBOX5, UBQLN4, UBR4, UCHL3, UCP3, ULK1, UNG, UPF3B, UQCR11, UQCRB, UQCRH, UQCRHL, UQCRQ, USF1, USO1, USP1, USP18, USP2, USP39, USP51, USP7, USP8, UVRAG, UXT, VAMP4, VAMP8, VARS1, VCAN, VCL, VDAC1, VDAC2, VEGFB, VOPP1, VPS28, VPS54, WASHC4, WASL, WBP4, WDCP, WDR33, WDR37, WDR77, WDR82, WEE1, WSB1, WWC1, WWOX, WWP1, XAB2, XBP1, XIAP, XK, XPA, XPC, XRCC5, XRCC6, XRRA1, YARS1, YBX1, YES1, YIPF4, YPEL5, YWHAB, YWHAE, YWHAG, YWHAQ, ZBTB10, ZBTB18, ZC3HAV1, ZDHHC11, ZEB1, ZFP36L1, ZFP90, ZFYVE16, ZKSCAN1, ZMAT1, ZNF148, ZNF180, ZNF280A, ZNF286A, ZNF324B, ZNF480, ZNF521, ZNF546, ZNF554, ZNF582, ZNF583, ZNF608, ZNF675, ZNRF3, ZRANB3, ZW10, ZWINT, ZYX
